Paper: PMC6839339
Source: Rummagene, which extracts columns of genes from supplementary tables. Genes are given as human symbols even where the study used another organism, and not in the table's order.

Column: Data_Sheet_1.doc-0-Gene_symbol
Caption: were mounted in Fluoromount-G (Thermo Fisher Scientific). Antibodies and dilutions used were listed in **Supplementary Table S3**  Click here for additional data file
Genes (11): CHRM2 KCNIP2 SCN3B CHRM3 CHRM4 POU5F1 KCNJ2 SCN1B TNNT2 ADRB2 ADRB1

Column: Data_Sheet_1.doc-1-Primer
Caption: were mounted in Fluoromount-G (Thermo Fisher Scientific). Antibodies and dilutions used were listed in **Supplementary Table S3**  Click here for additional data file
Genes (7): SOX2 NANOG LIN28A GDF3 GAPDH FOXD3 POU5F1
